Paper: PMC11099347
Gene lists read by software from the paper's tables and supplementary files (Rummagene). Names were converted to human gene symbols, whatever the organism studied; row order is not kept.

Column: mmc1.pdf-17-Unnamed_3; mmc15.pdf-61-Unnamed_3
Genes (5): CSNK2A1, CSNK2A2, CSNK2B, MDC1, NRDE2

Column: mmc5.xlsx-Sheet_1-Unnamed_8
Genes (14): ARFGAP2, BSG, CEP350, FBXW8, HAPLN1, LRP6, LTF, MSH3, NLRP7, NRDE2, RANBP17, RHOBTB1, TAGAP, ZNF350

Column: mmc7.xlsx-Sheet_1-Unnamed_1
Genes (24): ABCA12, ABCG4, AKAP13, AKAP9, ASH1L, ATR, BRCA1, BRCA2, CPSF2, KCNV2, LZTS3, MAP3K10, MAP3K5, MARCHF10, MSH3, NADK, NRDE2, PMS1, PRMT2IP, RRM2B, RTEL1, SORCS3, STEAP3, TFAP2E

Column: mmc11.xlsx-Sheet_1-Table_S10_Candidate_proteins_that_interact_with_NRDE2_in_HEK293T_cells_by_IP-MS_assays_related_to_Figure_4
Genes (15): AIFM1, ATP5F1C, BAG2, CSNK2A1, CSNK2A2, CSNK2B, FARSA, MCM7, MYH9, NRDE2, RPN1, RPS11, RPS2, SLC25A13, TMED10
